Paper: PMC9789103
Gene lists read by software from the paper's tables and supplementary files (Rummagene). Names were converted to human gene symbols, whatever the organism studied; row order is not kept.

Column: 41598_2022_26501_MOESM3_ESM.pdf-5-Unnamed_4
Caption: TESMIN, a testis expressed metallothionein-like protein, which is highly expressed in spermatocytes (Fig. **S1**)  Supplementary Information 1
Genes (11): MATR3, LIN9, MYBL1, SEC62, CREBBP, MAGEB4, ROPN1L, CCT5, DVL1, TESMIN, LIN37

Column: 41598_2022_26501_MOESM3_ESM.pdf-5-Unnamed_6
Caption: TESMIN, a testis expressed metallothionein-like protein, which is highly expressed in spermatocytes (Fig. **S1**)  Supplementary Information 1
Genes (14): LIG3, MLLT10, TCP1, NMT2, AGFG1, SART1, RBM15, SEC62, CWF19L2, TCEA2, SPAG17, CCIN, TAF2, MCCC1
